Gene lists read by software from the paper's tables and supplementary files (Rummagene). Names were converted to human gene symbols, whatever the organism studied; row order is not kept.

Genes (8): PDCD1LG2, CD86, CD80, NT5E, CD274, CD40LG, HAVCR1, TFRC
Column: 41467_2022_30613_MOESM3_ESM.xlsx-Figure_3-Figure_3a

Genes (5): MME, CD38, CD27, CD24, CD5
Column: 41467_2022_30613_MOESM3_ESM.xlsx-Supplementary_Figure_3-Supp_Fig_3a

Genes (13): MME, CD86, NT5E, CD274, CD80, TFRC, CD40LG, CD5, CD38, CD27, HAVCR1, CD24, PDCD1LG2
Column: 41467_2022_30613_MOESM3_ESM.xlsx-Supplementary_Figure_4-Supp_Fig_4a

Paper: PMC9166804
